Paper: PMC9296070 (part 20 of 21)
Source: Rummagene, which extracts columns of genes from supplementary tables. Genes are given as human symbols even where the study used another organism, and not in the table's order.

Column: cd-21-0291_supplementary_table_1_suppst1.xlsx-GBM065_Re-5-SYMBOL
Caption: Click here for additional data file
Genes (1126): L1CAM, RCN2, CPZ, GRIP2, MUC16, RAB11FIP1, CMTM6, CUZD1, IKBKE, COL14A1, DHCR7, SLC34A2, YWHAQ, HTR3D, ADAR, SLC27A5, PRDX2, CEP295, FMNL1, ERC1, MYOZ3, ANKS4B, PRM1, MED12L, DSC2, FBLN1, KLHL11, ESPL1, SETBP1, FNDC8, FBXO24, DEAF1, CFAP61, PLEKHG5, SLIT3, ATG7, KLHL41, SSTR5, DNMT1, CDH16, ADAM7, IRS2, PARD3B, GATA2, ATXN7L3, PRPF3, TARBP1, KITLG, COG1, TEPSIN, FHL1, TYSND1, CAVIN2, TAF12, VGF, STC2, PARP9, FHAD1, GSX1, RBM12, SLC20A2, RNF212B, MEOX2, MAP1A, MYOF, PNLDC1, PAH, PRRC2C, NPW, ATP6V0D1, PLXNB1, TMEM45B, NOD2, IQSEC2, ADAMTSL4, PROSER2, SAFB, MYO1B, POMT1, SEPTIN6, CTCF, TSPEAR, TRIM62, IL4R, PPP1R1C, CACTIN, SYTL2, KCTD5, ADAM20, PIP5K1C, TGFBRAP1, WDR7, GDF15, RGS3, TP53, TLN1, MLXIPL, PIGN, TBC1D4, PIKFYVE, SEPHS2, SLC1A1, TIMELESS, CYRIB, SNRNP200, SH3PXD2B, ABHD15, UQCC1, NFAM1, BTBD6, ATP2B4, SUSD2, CST9L, NEUROD2, SORL1, FZD1, DDI2, MAD1L1, SLC39A4, CCDC175, RMDN3, RIMS1, SEC31A, PHTF1, ZPLD1, KLHL40, KCNB2, PRR12, PTPN7, BUD13, COPA, C8orf48, MISP, PATJ, DYSF, PCDHA1, PTPN11, SDK1, H2BC14, NF1, RGMB, EPHA6, ACSL5, DDX54, SLC39A8, BCL2L13, CLASRP, WDR33, FABP12, TBC1D1, BUB1B, DUOX2, NIN, CDH9, TCIRG1, SNED1, TRAK1, ATP6V1H, ITPR3, PCARE, TMEM131L, ADGRA2, ARFGAP1, EFCAB14, STAB1, SLC12A8, ERCC5, ARHGAP17, ACAA1, TMPRSS2, SIRPG, GCDH, B4GAT1, AMIGO2, NOS3, GRK2, AHNAK2, OR2T10, ATP11B, PON2, LMNB1, FAM174C, MICAL1, NID1, TTLL5, ARAP3, DAZL, MICOS10-NBL1, PRRG3, PERM1, CORO1C, RPE, CILK1, FRAS1, URI1, CNKSR3, TAB2, CSRNP3, ATP8B3, UCN2, CAMSAP2, RBCK1, NOXRED1, TTC12, MCL1, NUP133, AMPH, TNRC18, ZBTB40, ZNRF1, PDK4, TRANK1, ZNF385B, PREP, KLHL35, YLPM1, PYM1, SLC26A1, DOP1B, STYK1, NINL, CACNG1, DEF6, UNC80, SIGLEC7, PSMC5, ADCK2, CLTA, RGN, KCNT1, TYK2, CCDC63, DPP9, COL7A1, CSRP3, ZFP36L2, PCDHA10, ABHD6, B4GALNT3, COL4A4, GABRA5, FGF10, EOMES, TNR, TDRD9, FLRT1, PRPH, SCUBE1, EEF1E1, SCAF1, OR4B1, GRN, CCL28, WDR19, NIPAL4, PGBD1, C1orf50, INTS1, SLIT1, WDR87, STXBP1, LIX1L, PSMB1, NTRK1, ADAMTS1, SDK2, CSMD1, PCDH8, WDR11, OPRM1, TSC22D4, CNTRL, ZC3HC1, LAMA2, EVA1C, SOX10, ZBTB4, INCENP, SPRY2, SNX32, RUBCNL, HARBI1, ZC3H4, CEP135, CS, NEK4, ACOT7, RBM10, PDE2A, IPO11, GCC2, RBM43, PPM1E, H3C2, PARPBP, KRT80, RDH14, MAN2B1, OTOP1, SDHC, KY, KLHL33, PLPPR3, ARSG, VPS13D, HPR, KRT7, BMP2K, PEAK1, SALL1, FOXP4, COPB2, SCO2, ZNF836, TLL1, SLC45A4, NPRL3, CHCT1, GNRHR, FBXL19, C2CD3, EBF4, RNF128, SOX7, C9, CLIC4, DDX27, OR6C2, SLC33A2, SYNJ2BP, BANF1, MMRN2, ITGA2B, KCNN4, PODXL2, POLQ, UVSSA, IL1RN, DENND2A, LETM2, MEPCE, HELZ2, LRRC17, DGKZ, EMP3, CALHM6, PPP2R5A, SNX18, LMAN1L, PRMT2, STC1, EXOC3L1, DSP, PTPRM, RC3H1, MRPS35, MS4A5, RPN2, WDFY3, LACTBL1, ERAL1, PHF2, ZFPM2, WHRN, BEGAIN, MUC5B, UCHL3, PCLO, ARFGEF3, TTC16, INPPL1, NUDT6, FAM131A, HSPA9, EVC, MRPL57, CFAP73, TNNC2, IGF2R, DYNC1H1, GRINA, PDCD11, DHX30, INO80, POLA2, RTL8B, SLC22A6, DNAJC17, ABHD17C, HOXD8, EPHA8, HDDC2, POU2F2, KCNIP1, P2RY2, GRTP1, SLFN14, NFKBIB, NBEA, GBX2, PP2D1, SP7, ENOX1, NBEAL1, ZP1, TUBA3E, MRPS15, GPR108, VPS9D1, ZNF616, KLF6, PNMA8B, BGN, MAP7D1, SGSH, TECRL, KHSRP, MGRN1, OR8J3, SAMD10, FGFRL1, SPTBN1, CNOT6, RCC2, PEX5L, DIS3L2, MARCHF1, PRRG2, TLE3, HEG1, WNT2B, CTSB, ZNF564, HELZ, DST, SYT7, AP5S1, ELMO2, ZSWIM4, ANO2, CTSK, EEF1A1, GRK5, DHDH, ANK3, KPNB1, RIMS4, ZSCAN20, GAL3ST1, TASOR2, NQO1, KLHL5, YIPF2, MYO9B, MYL11, PATL1, ARIH2, SLC25A47, ATP13A1, MC2R, HECTD4, LARS2, SMOC1, ALDH3A2, ZKSCAN1, NDUFAF8, WDR26, NCAPG2, CALB2, ERBB2, PKP4, TTC7A, GPR85, TEX11, SH3TC1, IGSF9B, CHADL, PLS3, GABRB2, PCM1, EVA1B, TRAT1, DOCK7, SLC4A1, TBL3, ABCG8, IGSF22, ADAMDEC1, TOPBP1, OR5AP2, PANX3, ZFHX4, TRAF3, DGCR6L, DYRK3, KYAT3, LRCH4, MAB21L2, USP42, CERKL, UBTF, RAD54L2, TTN, BCL6B, ADAM33, GSTM5, WDR62, ATP6V1C2, XYLB, RFTN1, KLRG2, MROH1, PLEKHA6, PAX7, CDK5, BCL2L15, KLHL10, TBC1D9, STK11IP, DYNC2I2, ANKRD13A, ARID1A, OTOF, BCAR3, NUP214, MRPL14, SATB2, CAVIN4, PRRC2B, DCBLD2, KCNA5, CELA1, AKAP6, DLEU7, KLHL15, PRTFDC1, GRID2IP, XPO7, KDM5B, FOXR1, ZNF689, MAOA, GSTA4, MAGI2, ENTREP1, RGPD8, HAUS8, ASB5, PAQR4, RPGRIP1L, LIN28A, C5orf15, E2F4, ASXL3, WRN, PIK3CD, CCDC136, SPATA18, DNAJC13, OAS3, SPMIP8, HECTD1, NLGN3, RET, GUSB, POU2AF2, GPR6, IDH1, C8orf74, ZDHHC3, IL12B, ALPK2, FLNA, ANO3, RAB11FIP5, ACTRT1, NFATC4, RYR1, KLHDC10, PTPRZ1, SLC26A11, ERF, SLC28A3, TSPAN32, ZNF550, WDPCP, CSRNP1, BRD3, LDB2, ZBTB20, NDUFS2, CCDC198, KIF16B, UBA52, UBR4, KRT24, TPR, SIM2, IGSF1, TUSC2, HSPA12B, KDM5A, SNF8, STT3B, PTGIR, RFC3, SHPRH, ZNF77, NOTCH2, SLC1A4, CRISP1, GAB4, LRRC63, TENM1, GNAO1, ATP13A2, GCHFR, RRBP1, HS1BP3, DNA2, SHROOM2, RRP12, TGM6, CDH1, EHBP1, KAT2B, CTDSP1, TMED8, B4GALT3, KRT82, PYGL, BPIFB2, VASH1, MBD6, FBXO34, DPH1, CHRNA6, FANCC, TTLL4, ARRB2, PTPRE, KALRN, MYH7, GAPVD1, PRR22, XRCC5, NLRP12, ITIH2, CDK10, FLNC, CHAF1B, DDX41, UXS1, XIRP2, PYGO1, FASTK, TNRC6A, WNK4, ABHD4, PRUNE2, TNFRSF4, STK10, KNL1, RAB3GAP2, MYO7B, MZB1, CUBN, ATP2A2, SHISA6, PPFIBP2, RAB3A, FTMT, IL27, CROCC, PLXNA4, SRY, KRT13, MAP4, PABPN1L, SPICE1, IGFBPL1, CADPS2, PYGB, MAP4K4, CDH15, KCNV1, KPRP, ABCD4, ALX1, CLASP2, TAS1R1, IQUB, AFAP1, FHIP1A, SUMF2, SUV39H1, SNCAIP, ATOSA, SLC25A19, BCL6, CIBAR1, NEDD8, VWA5B2, FAM193B, SIGLEC1, ZIC5, POPDC1, NOM1, CAB39, NOD1, AHDC1, BNIP5, ASPSCR1, PCSK5, NUP210L, NXPH4, COL6A1, PSD4, NCOA6, LTBP3, HELT, SORBS1, MYO10, MAP1S, NONO, PLXNA2, PAX2, PNPLA4, MPRIP, CETN2, RC3H2, RASEF, FKBP10, FIGN, HMG20A, BTAF1, FLG, CEP164, NAV3, SCN8A, LHX2, SNX29, PCSK4, KLK1, SYN1, CYB5D2, MAST3, CSH1, GDPD5, MYH7B, CRYBG1, CCDC22, CDC5L, RAD9A, NCOA3, AAK1, CELSR3, ERCC2, ACSS2, MTERF4, NSD2, SLC35B3, VPS16, PRSS35, CCKAR, EFCC1, CSF1R, SNTB1, BRPF3, GABRB1, CBLB, LIG1, MACF1, RAPGEF3, CORO2B, MUC2, DSC3, ABCA13, ZIC4, CHRDL2, C6orf132, POC1B, HCN4, UNC13D, GPRASP1, DENND4A, MYPN, CNOT1, NOTO, NKPD1, PRAM1, PTGIS, DBF4B, CDH11, PCNX4, FLOT2, SLC2A12, MON1B, TCEAL3, UFL1, COL16A1, BAIAP2, CPN2, KANK2, HIF3A, HAGHL, SEZ6, STARD13, DEF8, SLC24A1, MROH7, EDC4, EVC2, GLIS3, CLN3, TOP2A, IDH3G, PPP6R1, GNL2, TPSG1, CACNA1S, ASPHD2, KPNA1, TRAK2, PLCL2, ERBB3, STMND1, CLIP4, ADPRS, DUSP4, GPRC6A, SENP7, EIF6, COL4A6, MLH3, CFAP299, DENND1B, TMEM268, MRE11, PLXNB2, LIMCH1, WNT10A, DGLUCY, SLC39A10, COL4A5, FAT1, ADAMTSL3, PPP2R1B, NOTUM, IVL, TLK2, ZFAND3, PALM2AKAP2, OBSCN, ZNF200, NT5M, FASLG, ABCD3, PLOD1, WDR49, THBS1, IGSF9, STRIP1, KRTAP13-2, INPP5E, TBC1D10A, BSDC1, SMG5, COL1A1, RAB11FIP4, UQCRC1, PPP1R12B, SYNJ2, MCM7, TNIP1, CEMIP2, TMA7, APPL2, MTHFS, IFT140, RAE1, MTA2, SSC5D, ACAN, XPC, KEAP1, CDC7, MLIP, NETO1, MYCN, STARD9, HCN1, KAT6A, TMEM86A, ESPNL, KDM3B, CNOT2, MAPK8IP2, MYO1D, MRM2, HHIP, KDM2B, ARID5B, EXOC1, IL17REL, NFATC1, FLG2, MGAT4A, FYB2, UCN3, COL6A6, FKBP4, FZD9, ASCL2, TET3, NUMA1, KMT2B, IFT172, C1S, ZBTB44, MYH2, TFPI2, CACHD1, OTUD6B, LMO7, PCBP2, MYH6, SMPD3, CDC37, PCDHGA2, RELT, FER1L6, MYO5B, ILKAP, NAPA, ZBTB10, TFAP2C, PFKFB1, PNKD, RPS6KA2, EPC1, PARD3, HNRNPA2B1, TRIP12, CUX2, CAP2, THSD1, TTLL3, SIRPB1, AOPEP, CCN1, LAMA5, GGT1, BTBD17, DIP2A, DHX38, VIRMA, F13A1, ZNF318, KRTAP27-1, H2BC5, CASKIN1, KCNJ1, APOC4, NPHP3, MIMS1, KIF2C, TIE1, TNFRSF11A, ROBO3, COL9A3, ATRNL1, KIAA1671, DUSP16, NAXE, ZNF777, KDM4B, CSMD2, RAP1GDS1, FLYWCH1, ACTR1B, CFAP74, BLTP1, PPIL6, FBN3, TMED9, UBAC1, SEPTIN8, IQGAP3, FCGRT, GPR107, UROC1, MDN1, VIM, FBXL16, ARID3B, UBA2, CPSF2, DUSP12, ZBTB24, TMEM59L, COMMD4, FKBP8, FAM151A, CROT, KANK1, CDK15, CRACR2A, CPAMD8, ASCC2, TSNARE1, VPS35L, KIAA0513, TARS2, PTK6, KBTBD7, SMURF2, MRPL4, POLL, ABCA4, DTNA, IGFBP1, ASXL1, SULT1C4, DGKH, PICALM, KMT2C, PRDM8, TAF6L, TCF25, DIS3L, SORBS3, NIBAN1, SYNE1, FCMR, MSH6, SNX33, PEX16, TAF1, COA3, CCDC159, FMO5, AP3B1, QRICH2, DGKQ, TUT7, LRP1, NCKAP5L, SETX, RHBDF1, GOLGB1, EFNB3, ARMCX1, FAF1, ASH1L, GFPT2, ZNF532, FUCA1, TRUB1, PTCH2, TRABD2B, CDK13, PPP1R26, PFDN2, NEB, CLTB, ATP2B1, TGIF2-RAB5IF, LRRC10B, CORO1A, SLC38A10, TENM2, SGCE, STOML1, ANKRD17, GREB1, FGFR3, OST4, MYB, BFSP2, ZNF451, AP5Z1, CASR, CELSR2, BZW2, PEDS1-UBE2V1, RFX4, DNAJB2, PLCB3, CNTNAP1, CARMIL1, HOXD9, ACSBG1, THRB, PADI1, AVPR2, VEZF1, CNTN3, ZFP64, TSC2, DMRT1, ALG5, MAP1B, HS3ST1, DTYMK, ENO2, ATOSB, CCDC88C, ESPN, OR4D10, ACSL3, ARHGAP32, STIM1, CCS, PDK1, SBF1, SLX4, CENPI, MMD2, ENDOV, ERICH6B, PPID, LOXL1, NCAPH, REEP4, LAMC2

Column: cd-21-0291_supplementary_table_1_suppst1.xlsx-GBM065_Re-5-HGNC_ID
Caption: Click here for additional data file
Genes (1125): ATRNL1, CUBN, SLC1A4, FNDC8, PPP2R1B, MTHFS, POPDC1, CADPS2, DNAJC13, BCL6, WDR33, ADAMDEC1, ANKS4B, ATP2B1, TUBA3E, ZFP64, TTC16, PCM1, PRR22, BGN, SLC33A2, PATJ, PPM1E, ATOSB, NEUROD2, CDH16, NEK4, GNL2, CTCF, ZBTB10, POLL, HELZ2, NAPA, NLRP12, ABHD4, SMG5, BLTP1, HS3ST1, H2BC5, MUC16, SLIT3, FRAS1, EFCC1, E2F4, AAK1, WNT2B, PRMT2, COMMD4, EVC, FKBP8, UCN3, STAB1, TENM2, SLC45A4, THSD1, UCN2, IL12B, BRD3, HSPA9, MCL1, COG1, SORBS1, MYO10, TYK2, TDRD9, CDH9, MYCN, FBXL16, MLIP, CLIP4, SLC12A8, KIF2C, SETX, RFTN1, FLOT2, HNRNPA2B1, TYSND1, MSH6, FAT1, CSRNP3, NINL, DENND4A, ZBTB24, SNX18, SLC27A5, DPP9, IKBKE, FLG, TPR, TMEM59L, OR5AP2, ESPN, CASR, MYH7B, TAB2, TAF1, ATG7, ADGRA2, HOXD8, H2BC14, DGCR6L, RBCK1, CYRIB, MEOX2, SOX10, FBN3, LIG1, AHNAK2, UBTF, SDK1, GRK5, MRE11, MAP7D1, TRUB1, PSMC5, FHIP1A, GABRA5, NPRL3, FUCA1, STK10, FAM131A, CCDC22, WDR62, CDK10, TENM1, PTPN7, ABCG8, FHL1, NONO, GOLGB1, ZNF777, CORO1A, MAOA, PTGIR, DDX54, CRYBG1, CFAP73, CAVIN2, PTGIS, DMRT1, PEX5L, OR4B1, SLC39A8, UCHL3, PIKFYVE, CTDSP1, SLC28A3, ITGA2B, DHDH, KCNA5, TRIP12, RGS3, SDHC, CTSK, CEP295, PADI1, MON1B, KNL1, ASH1L, PARD3B, SEC31A, SPICE1, SMPD3, FOXR1, FZD9, ERICH6B, MAB21L2, ZIC4, CSH1, KDM2B, KLHL40, TPSG1, PDCD11, PSD4, TUSC2, ARID1A, DSC2, EFNB3, PTPRZ1, SNRNP200, TSNARE1, OR8J3, POU2AF2, RUBCNL, WHRN, GAL3ST1, MBD6, FOXP4, PGBD1, ZSWIM4, COL7A1, FABP12, MYOZ3, ARHGAP32, HMG20A, TRAT1, PREP, TBL3, DYSF, PIP5K1C, IFT140, POMT1, PLCB3, ZFHX4, HCN1, NOD1, SETBP1, NQO1, TBC1D1, ZFAND3, ENTREP1, MRPS35, CDK15, MAP4K4, PCLO, ENOX1, CEP164, DGKZ, LRP1, UVSSA, BCL6B, SALL1, TFPI2, MYH6, XPC, EIF6, KCNT1, PYGO1, TRAK2, RDH14, SIRPG, TECRL, CDK5, NOTO, KAT2B, FBXO34, NTRK1, PDK4, RTL8B, FZD1, CDC7, BUB1B, GPR85, EVA1B, CCDC88C, TFAP2C, GAB4, FLNA, FER1L6, TTLL3, RPGRIP1L, KLHDC10, GRK2, PIK3CD, MC2R, DNAJC17, CARMIL1, PPID, YLPM1, CDH15, FGFRL1, VPS9D1, PRRC2B, NFATC4, FGF10, ACTRT1, HPR, PARD3, RBM10, MAST3, MYH2, ACAN, NIPAL4, UBR4, PEAK1, HSPA12B, ABCA13, RIMS4, CFAP74, RC3H2, MED12L, SNX32, FBLN1, HARBI1, MCM7, PLEKHA6, AP5Z1, SULT1C4, SGCE, CCKAR, INPP5E, SSC5D, IDH3G, KHSRP, HECTD1, ENDOV, ARID3B, KLHL5, DEF6, CLASP2, OR6C2, CELSR2, ATP6V1H, YIPF2, PKP4, RAE1, FLYWCH1, TSC22D4, ZDHHC3, TSPEAR, SEPTIN8, ARAP3, HECTD4, SIRPB1, DNMT1, ILKAP, SYTL2, TIMELESS, KANK1, IL1RN, KLHL33, MGAT4A, ZNF532, SLC38A10, GATA2, CSMD1, CROCC, TTC7A, ATP11B, MROH7, ABCD3, NCOA6, ZBTB20, CNKSR3, MAGI2, HAUS8, NF1, PCDHGA2, EXOC3L1, ZPLD1, OR4D10, PRRG2, PCNX4, GDF15, GPRASP1, ERBB2, MYL11, PCARE, PNMA8B, STC2, ASXL3, DUSP4, WDR49, ARRB2, TMA7, CRACR2A, CEMIP2, SHISA6, CCN1, EPC1, ATP6V1C2, SH3PXD2B, ESPL1, GGT1, FCGRT, SGSH, AMPH, SLC26A1, PDK1, DUSP16, ZC3HC1, MAPK8IP2, SIM2, CFAP299, CMTM6, PPP2R5A, STK11IP, PTPN11, MAP4, DHCR7, VPS16, NAV3, COL14A1, KRT24, ARSG, HCN4, LIX1L, MARCHF1, MYB, XRCC5, NOD2, FYB2, PROSER2, GSX1, NPW, RAB3A, EOMES, UXS1, GSTA4, TAS1R1, CPSF2, AHDC1, CALB2, KBTBD7, MMRN2, SLC34A2, CCDC63, EXOC1, ZNF77, LRCH4, RMDN3, ARFGEF3, GUSB, SOX7, CSRNP1, C9, PRRG3, ATP6V0D1, ADAMTSL3, STYK1, UNC13D, ASPSCR1, WNK4, FBXO24, MLXIPL, SLFN14, RAD54L2, C6orf132, ATOSA, AP5S1, FMO5, H3C2, DDI2, RC3H1, ANO2, PICALM, THRB, BEGAIN, CUX2, ANKRD13A, PPP1R26, GNRHR, IRS2, ERBB3, SEPTIN6, ACSS2, NUP133, ADAM33, MDN1, NEDD8, TOPBP1, DGKH, IFT172, ACOT7, SCO2, FBXL19, KRT13, DHX38, UBAC1, IGSF9, PANX3, TRIM62, SNCAIP, EFCAB14, DDX27, ADAM20, LMAN1L, VPS35L, BRPF3, GPR107, MROH1, BAIAP2, SAFB, KY, PCSK5, KRT7, ALPK2, CELSR3, SPTBN1, SMURF2, SUSD2, CHAF1B, FMNL1, COL9A3, BZW2, DGKQ, PAX2, ADAR, MICAL1, CUZD1, TGM6, L1CAM, PRTFDC1, SYNE1, SCUBE1, MEPCE, LOXL1, ZNF550, SH3TC1, WDR87, PHTF1, ZBTB40, CFAP61, ALDH3A2, PODXL2, NDUFAF8, NCAPG2, C8orf48, ROBO3, PERM1, ANK3, KIAA0513, SPMIP8, ABCD4, FGFR3, ARIH2, HELT, C2CD3, COL1A1, DIP2A, MPRIP, UBA52, LIN28A, MUC2, SLC25A47, HEG1, B4GAT1, INPPL1, YWHAQ, RPN2, IL17REL, FLNC, RRP12, TCF25, TMEM268, WDR11, AVPR2, TAF6L, SLC22A6, SLC35B3, KDM5B, CHCT1, CASKIN1, CHRNA6, CPZ, PRSS35, TLE3, TASOR2, STT3B, RAB11FIP5, GCDH, TMED9, NFKBIB, PYM1, FHAD1, ERCC2, PPIL6, TMEM86A, TNRC18, CNTRL, STOML1, AOPEP, NBEA, BTBD17, CACNG1, DSC3, MIMS1, SLC25A19, PAQR4, KDM3B, CEP135, OBSCN, ERF, DBF4B, F13A1, ERCC5, SYNJ2, PEDS1-UBE2V1, C1S, TBC1D10A, STXBP1, STARD9, C8orf74, NLGN3, ZNF385B, AFAP1, ACAA1, DYNC1H1, LDB2, COPA, NSD2, SLC2A12, CYB5D2, OTOP1, TAF12, RCC2, PABPN1L, FLRT1, PRM1, KCNN4, POLA2, SUMF2, OTOF, BMP2K, SNTB1, C1orf50, CERKL, RAB3GAP2, DCBLD2, ABHD15, CTSB, SLC1A1, PEX16, SSTR5, DUSP12, SEPHS2, PLPPR3, ATP2A2, ACSL5, SIGLEC7, KLHL41, PAX7, IGSF22, PLXNA4, ABHD17C, KLHL15, CDC37, COL4A5, IQSEC2, SLC39A4, NCOA3, ASCC2, VWA5B2, ZFPM2, ZKSCAN1, CETN2, PNLDC1, OST4, POU2F2, OTUD6B, MAP1B, KPNA1, KLK1, REEP4, RAB11FIP4, TEPSIN, RCN2, ITPR3, FAM193B, PYGL, ZIC5, FASTK, IGFBPL1, KALRN, CALHM6, APOC4, GRINA, KRTAP13-2, CLTA, KLHL10, NOM1, SAMD10, SUV39H1, ERC1, CACTIN, XYLB, KANK2, LARS2, NCAPH, MYO5B, KDM5A, TLK2, EEF1A1, BUD13, BPIFB2, BCAR3, MGRN1, AKAP6, PPP1R12B, ZBTB44, GSTM5, CSMD2, SHROOM2, MAP1S, SYNJ2BP, MYH7, ZFP36L2, DTYMK, MTA2, GAPVD1, KPNB1, FAM174C, ZBTB4, KCNIP1, CRISP1, SLC4A1, TARS2, KRT82, HIF3A, KPRP, LIMCH1, ASXL1, ESPNL, LMO7, SYT7, ADAMTSL4, HELZ, TNFRSF11A, MICOS10-NBL1, PHF2, TCIRG1, SDK2, MAN2B1, VASH1, PRDX2, TLL1, FIGN, NUP210L, THBS1, ADAMTS1, MTERF4, STIM1, TEX11, ZNF318, VGF, CSRP3, SEZ6, IPO11, NAXE, QRICH2, CS, ATP2B4, ABCA4, RAD9A, LRRC17, PAH, XIRP2, NIBAN1, OR2T10, PRPH, RBM12, ATP13A2, LACTBL1, SLC20A2, URI1, CCDC198, ELMO2, GRN, TBC1D9, DYRK3, DENND1B, TTC12, TLN1, HHIP, PPP1R1C, AP3B1, ATP13A1, ZNF200, DTNA, RNF128, LRRC63, SLC24A1, SRY, BTAF1, EVC2, NUDT6, MMD2, EHBP1, ZNF564, KMT2C, PCBP2, ASB5, FTMT, GPRC6A, PRR12, ABHD6, SPRY2, IQUB, DST, SPATA18, GDPD5, MYO7B, DEAF1, CORO2B, IGSF1, TRAF3, IL27, CCDC175, PATL1, ZSCAN20, ARMCX1, HOXD9, UFL1, COL4A6, NOXRED1, PON2, CLN3, SLC26A11, ASCL2, DDX41, CCDC159, RGPD8, ARID5B, ADPRS, SCAF1, NFATC1, FLG2, TIE1, PTPRE, NOTCH2, IGSF9B, HTR3D, KCNB2, RGMB, KDM4B, CNTN3, PCSK4, DGLUCY, NETO1, KLHL35, GREB1, BTBD6, CNOT6, KLRG2, SYN1, DYNC2I2, NEB, KRTAP27-1, ALG5, UQCC1, CCL28, CCS, COL6A1, SATB2, DAZL, NID1, CHADL, ASPHD2, DLEU7, EMP3, CST9L, NOTUM, FKBP4, NUP214, KIF16B, EDC4, RYR1, TMEM45B, RFX4, SLIT1, RASEF, PLOD1, DEF8, PARPBP, EVA1C, IDH1, PARP9, TMED8, BSDC1, EEF1E1, XPO7, WDR26, NUMA1, KITLG, PRDM8, RGN, KCNV1, GCC2, COL4A4, MYO1D, CACNA1S, APPL2, B4GALNT3, TSPAN32, RELT, TTLL4, SMOC1, STC1, BCL2L15, OPRM1, PLXNA2, MYO9B, LAMA2, COL6A6, LETM2, MRPS15, ZNF689, HDDC2, TSC2, CNOT2, KAT6A, TRABD2B, ITIH2, MAP1A, PCDHA10, FANCC, MRPL4, EPHA6, KLF6, FCMR, SENP7, CACHD1, PSMB1, WDFY3, RAP1GDS1, PNKD, UROC1, GRTP1, FASLG, UBA2, PLXNB1, PCDH8, CIBAR1, RPS6KA2, FAM151A, P2RY2, VIRMA, TCEAL3, BCL2L13, WRN, HAGHL, INCENP, PTK6, KCNJ1, RFC3, PPP6R1, ACSBG1, KMT2B, MZB1, TBC1D4, CELA1, RPE, NFAM1, KRT80, PRUNE2, ENO2, VEZF1, CSF1R, DENND2A, TUT7, GFPT2, GRIP2, TNIP1, CDC5L, PCDHA1, CNTNAP1, TARBP1, BFSP2, ADAM7, WDPCP, PRRC2C, PLCL2, IQGAP3, NKPD1, TTLL5, TGFBRAP1, MISP, SP7, RBM43, CNOT1, SLC39A10, TNFRSF4, MACF1, CLTB, CILK1, HS1BP3, CHRDL2, PDE2A, CPN2, SNX33, MAD1L1, KEAP1, CENPI, NXPH4, FAF1, TP53, SHPRH, ZNF836, AMIGO2, GPR6, IGF2R, WDR7, IVL, ANO3, PFKFB1, PTCH2, SORL1, RNF212B, RAB11FIP1, LHX2, CLIC4, NIN, TNR, MYOF, KCTD5, B4GALT3, PP2D1, ADCK2, DOCK7, KIAA1671, DSP, INO80, KLHL11, GCHFR, CPAMD8, LAMA5, SNED1, PRPF3, SNF8, PTPRM, MRM2, UNC80, ARFGAP1, SCN8A, DUOX2, LMNB1, NDUFS2, GPR108, CAB39, ALX1, TET3, USP42, KYAT3, IGFBP1, SNX29, COA3, TNNC2, CORO1C, COPB2, BANF1, BNIP5, PRAM1, CAVIN4, CDH1, MYO1B, STMND1, TOP2A, SLX4, NCKAP5L, MYPN, VIM, LRRC10B, GNAO1, OAS3, RAPGEF3, TRANK1, ACTR1B, ANKRD17, PFDN2, LAMC2, RIMS1, GBX2, NT5M, DHX30, TTN, DIS3L2, DNA2, STRIP1, ZNF451, RRBP1, GLIS3, TRAK1, CLASRP, TNRC6A, PYGB, ZNRF1, DOP1B, MS4A5, TGIF2-RAB5IF, ATXN7L3, CAP2, ATP8B3, CCDC136, WDR19, CBLB, NPHP3, ZC3H4, TMEM131L, ACSL3, TMPRSS2, NOS3, POLQ, GABRB1, EBF4, ZNF616, NBEAL1, CAMSAP2, MRPL14, PLS3, ERAL1, PPFIBP2, IL4R, RHBDF1, MUC5B, MLH3, STARD13, PNPLA4, CDK13, INTS1, MRPL57, ZP1, SORBS3, PLXNB2, UQCRC1, DNAJB2, VPS13D, GRID2IP, SIGLEC1, LTBP3, POC1B, FKBP10, SBF1, C5orf15, EPHA8, COL16A1, CROT, RET, WNT10A, ARHGAP17, PLEKHG5, GABRB2, PIGN, DPH1, CDH11, DIS3L

Column: cd-21-0291_supplementary_table_1_suppst1.xlsx-GBM065_Re-Pri-SYMBOL; cd-21-0291_supplementary_table_1_suppst1.xlsx-GBM065_Re-Pri-HGNC_ID
Caption: Click here for additional data file
Genes (216): ADH6, CELA2B, NRAS, TOR2A, TET3, PLPP6, TP53, LAMA5, RNF212B, MROH1, BCAN, PPP1R9B, GPR20, PNPLA6, ADAP1, POU2F2, CNTNAP4, DNAJB12, DKK3, PISD, OSBP, ITGAL, IDH1, PCDHB4, KLHL5, XIRP2, SASH1, PNPLA2, PLCB3, CTSB, HIRIP3, ZBTB44, KIF3A, PREX1, COL18A1, BRS3, KLHL17, UNC13C, HSPA14, GPR143, AIFM3, TEX29, NCOR2, ZFPM1, SLC38A11, KCNH3, CIAO3, PCIF1, SEL1L3, FBXL8, SCN8A, MSLN, PHKA2, PUS7, CCNB3, OGDHL, MORF4L2, ENDOV, RBM5, ANO5, ATP1A2, LHX2, GRK1, RBSN, ITGB4, EME2, HACL2, PRPF3, PHF19, PHF3, RNF149, TRIM28, PDZD7, TMED6, NUDT12, PIWIL1, UBN1, POLQ, SMIM17, IL27, SMG1, SETD1B, MYL6, CLIP3, PEX6, CRYBG3, SYNE1, RBBP8, ITGA3, TAS1R3, DOK7, ANKDD1A, PRELID1, TUT4, ARMCX1, PCDHA1, CCDC81, ZER1, SOX15, TCOF1, ILF3, AGAP1, SATB2, NYAP1, KMT2B, SEC24C, BBX, CHD3, LRIT3, PPFIA3, CANX, GOLGA2, SV2B, ZNF778, TTC39C, KLHL31, ENAM, CMTM8, F8, MRPL4, JMY, CCND1, CCDC61, GSTP1, PLCD1, KNDC1, TRIM24, LAMA1, STRIP1, MYT1, MYCL, LRP3, DKC1, INKA1, CPNE9, ADPRS, APC2, FNBP1, ADM2, FASLG, POLN, MEX3D, CFAP74, DENND1A, SPCS2, OBI1, TCERG1, GCN1, ARHGEF16, CNDP2, AK3, LMNA, SRRM4, EEPD1, DGKK, ZSCAN32, NFATC1, TPTE2, TRIM36, RRP12, PLIN3, TCHH, TRPC4, SV2A, NDUFA13, SEC14L3, TP53INP2, PSTPIP2, CTPS2, ZDHHC8, PKN3, MCM5, MGAT3, CLCN1, ADCY4, ATAD2B, PCOLCE, ZNF311, MUSK, USP11, CASZ1, PPM1J, ZBTB14, HSPG2, ASB13, C1orf122, TDRD1, NEU4, PCDH19, EPHA1, JDP2, THNSL1, SLC38A8, COLGALT2, GATB, AP1S3, KLK2, MATN2, IDI2, SIGIRR, HSPBAP1, RAI1, SUSD2, GIPC1, WDR37, SGSM1, PIK3CD, CDH23, SPOCD1, FKBP15, TEX46, FAM111B, TLE3, ENTPD3, NUP107, AP5S1

Column: cd-21-0291_supplementary_table_1_suppst1.xlsx-GBM069-1-SYMBOL; cd-21-0291_supplementary_table_1_suppst1.xlsx-GBM069-1-HGNC_ID
Caption: Click here for additional data file
Genes (11): CNTNAP3, EMC2, ATXN7, KDM2B, LIAT1, OTUD1, PUDP, IL1RAP, BAIAP2, CSMD3, TBC1D2B

Column: cd-21-0291_supplementary_table_1_suppst1.xlsx-GBM069-2-SYMBOL; cd-21-0291_supplementary_table_1_suppst1.xlsx-GBM069-2-HGNC_ID
Caption: Click here for additional data file
Genes (80): SEC14L5, NINL, XYLT2, VWA2, SERPINA3, FCGR3A, GNB5, TULP2, CARD6, KIF26B, ZNF831, SMC4, MYH13, CHAT, NF1, COBLL1, SLC22A6, FRAS1, STXBP5, OPN5, HMX2, TDP1, MTREX, DSP, PTCHD3, AIMP2, AP5S1, HK1, DDB2, TRIM23, TUT7, GPR65, PEX1, CYP4A11, TPBG, CCDC88B, KCNG2, NDST3, PDS5B, CBLL1, SLC27A5, EPS15L1, SNTA1, NOTCH4, GRIN2C, ZNF302, ADGRA1, COL1A2, IRGC, WDFY4, COG3, PELP1, PLSCR2, ZNF804B, SCN9A, SLC25A34, ATXN7, IL1RAP, SLC26A8, FAM149A, HES4, PPM1A, SDSL, CILP2, AP4B1, C8orf34, TXK, ABCA4, DLX5, DSC1, ZNF729, IFI16, TUSC2, ZNF613, TRPC4, GALNT16, EID2B, MYO3B, LIAT1, CYP7A1

Column: cd-21-0291_supplementary_table_1_suppst1.xlsx-GBM069-3-SYMBOL; cd-21-0291_supplementary_table_1_suppst1.xlsx-GBM069-3-HGNC_ID
Caption: Click here for additional data file
Genes (81): GNB5, EID2B, IFI16, FRAS1, TPBG, SCN9A, COG3, AP5S1, GRIN2C, NF1, SLC27A5, ZNF729, PLSCR2, CYP4A11, SNTA1, CCDC88B, COBLL1, KCNG2, STXBP5, EPS15L1, NOTCH4, TULP2, PIGA, AIMP2, PDS5B, NDST3, TMTC4, CILP2, LUZP2, GALNT16, DDB2, DLX5, IFFO2, SLC5A3, WDFY4, SERPINA3, FCGR3A, ZNF831, SMC4, GPR65, PEX1, CYP7A1, PELP1, MTREX, SLC26A8, DSC1, DSP, HMX2, CHAT, PTCHD3, AP4B1, FAM149A, HK3, XYLT2, TDP1, TXK, CNTNAP3, PPM1A, ADGRA1, RRAGB, ZNF804B, SLC25A34, C8orf34, EIF1AX, ZNF302, COL1A2, VWA2, TRPC4, SEC14L5, OPN5, PPP1R15B, HDAC4, CBLL1, SLC22A6, HES4, KIF26B, MYH13, SDSL, CACNA1E, IRGC, TUT7

Column: cd-21-0291_supplementary_table_1_suppst1.xlsx-GBM070-1-SYMBOL; cd-21-0291_supplementary_table_1_suppst1.xlsx-GBM070-1-HGNC_ID
Caption: Click here for additional data file
Genes (132): SCN4A, ADAMTS16, PRKDC, IGF2R, DHX30, ATP4A, HAO2, NCOR2, GOLGA6A, TK1, OR8H3, PCDHGA2, SGMS2, RAB9A, BNC2, MYOCD, ARHGAP11A, LAMC2, MPRIP, OR1I1, AP4M1, MTMR8, CHST2, ATG12, PGAP4, HID1, PIK3CG, ADAMTSL3, ZMYND19, LHFPL3, PRSS35, PHKA2, ORM2, CDC42BPB, HCN1, PGAM2, CARD10, TENT5D, RTN3, COL1A1, ATP7A, PRUNE2, NLRP12, GSTA4, KANK1, LRFN5, TTC9B, COL6A2, TRPM4, PRAMEF17, NWD2, RBM5, IDH3G, ZNF607, ARMC2, ZNF727, ETFA, KSR2, NR4A3, PHLPP1, NR1H4, POU5F1B, SLC6A3, FCMR, CYP2A7, EPS8L3, MIIP, PLA2G4D, DLEC1, NRG1, PCSK5, PRSS41, SNAP47, CHL1, FAM124A, MARCHF9, PHLDB2, CNTN4, GPALPP1, UPK3B, SEC14L1, NLRX1, ATCAY, NETO1, TRIM55, TP53, ZNF469, KCNA4, AKAP13, SPHKAP, TRIM58, ST3GAL6, SDK1, MYO1D, MISP, CDH4, EEA1, RDH16, GPR179, RHOXF2, ZSCAN5A, TTN, SYT6, PKHD1, HUWE1, FOXC2, LDB3, MXRA5, TMEM132C, PAPPA2, XKR7, PANK4, BIN2, PTPRU, HAS1, GYG1, POM121L12, DRC5, MCTP2, TAS2R39, TCF12, FRAS1, ZNF493, ARRDC1, C8B, WNT16, CELSR3, ADCY5, GPR3, TJP3, MROH2B, DPYSL2

Column: cd-21-0291_supplementary_table_1_suppst1.xlsx-GBM070-2-SYMBOL; cd-21-0291_supplementary_table_1_suppst1.xlsx-GBM070-2-HGNC_ID
Caption: Click here for additional data file
Genes (134): NCOR2, ZNF727, MARCHF9, NWD2, PKHD1, SLC6A3, HAS1, MISP, RDH16, MIIP, IDH3G, DLEC1, HCN1, GPR179, CCAR1, COL1A1, SEC14L1, MCTP2, MXRA5, SNAP47, LAPTM4A, MYO1D, NETO1, ZNF607, ATP7A, ARHGEF4, ATCAY, PAPPA2, PMFBP1, CNTN4, PCDHGA2, PRUNE2, PGAM2, KSR2, ADCY5, RHOXF2, CHL1, PRAMEF17, ADAMTS16, GOLGA6A, ARMC2, WNT9A, PLA2G4D, HAO2, CDC42BPB, RAB9A, GSTA4, TENT5D, MTMR8, FAM124A, ST3GAL6, SCN4A, TMEM132C, ZMYND19, SPHKAP, POU5F1B, TRIM55, OR8H3, PHLDB2, TK1, ADAMTSL3, LHFPL3, ARHGAP11A, TTN, AP4M1, ELOVL4, ZNF469, FCMR, EEA1, ETFA, PGAP4, TTC9B, SYT6, CHST2, TRIM58, PTPRU, NRG1, LAMC2, PHKA2, KANK1, SDK1, NLRX1, HID1, LDB3, CDH4, COL6A2, BIN2, CARD10, MROH2B, ORM2, KCNA4, PHLPP1, DPYSL2, RBM5, CYP2A7, DRC5, HUWE1, ATP4A, FOXC2, DIPK2B, WNT16, NR4A3, SGMS2, XKR7, ZSCAN5A, IGF2R, PRSS41, PRKDC, MPRIP, BNC2, TCF12, NR1H4, C18orf63, LRFN5, RTN3, PIK3CG, POM121L12, GYG1, DHX30, PCSK5, ZNF493, PRSS35, TAS2R39, TRPM4, GPALPP1, ARRDC1, OR1I1, CNTNAP1, ATG12, NLRP12, TP53, FRAS1, TJP3, PANK4

Column: cd-21-0291_supplementary_table_1_suppst1.xlsx-GBM070-3-SYMBOL; cd-21-0291_supplementary_table_1_suppst1.xlsx-GBM070-3-HGNC_ID
Caption: Click here for additional data file
Genes (112): ZNF493, ADCY5, CHL1, COL1A1, ZNF607, DPYSL2, ARHGEF4, CHST2, HAS1, LAMC2, CNTN4, NLRP12, ADAMTS16, MYO1D, DRC5, SCN4A, ELOVL4, LRFN5, PLA2G4D, MCTP2, TENT5D, PRSS41, ATP7A, PGAM2, FRAS1, RAB9A, PCSK5, DHX30, NCOR2, PKHD1, ATCAY, SPHKAP, ATP4A, COL6A2, RBM5, PRAMEF17, GSTA4, PGAP4, OR8H3, CDH4, WNT16, AP4M1, GPR179, XKR7, ORM2, SGMS2, FOXC2, HUWE1, IGF2R, SNAP47, TTC9B, MISP, TMEM132C, PHKA2, POM121L12, PCDHGA2, NR1H4, TK1, NR4A3, TJP3, SEC14L1, TP53, HCN1, TRIM58, PHLPP1, TRPM4, IDH3G, ZNF469, SDK1, RTN3, PHLDB2, CARD10, LAPTM4A, TTN, ZNF727, NETO1, BNC2, MARCHF9, SYT6, ARHGAP11A, ZSCAN5A, PRKDC, POU5F1B, TCF12, RHOXF2, PIK3CG, CYP2A7, PAPPA2, MTMR8, LHFPL3, DLEC1, NRG1, GPALPP1, TRIM55, EEA1, TAS2R39, PANK4, FCMR, LDB3, MXRA5, ARRDC1, NLRX1, CDC42BPB, ADAMTSL3, MIIP, FAM124A, KSR2, NWD2, ARMC2, RDH16, PRUNE2, MPRIP

Column: cd-21-0291_supplementary_table_1_suppst1.xlsx-GBM074-1-SYMBOL
Caption: Click here for additional data file
Genes (90): HERC4, PTEN, FAM47A, ANKAR, NPAS3, TRIM71, LILRA6, CRISP2, NLRP5, KRT12, FLG, ZNF473, RFX4, CD1A, FCSK, MCPH1, CCSER1, GRK2, ABCB4, STAG2, VWA5A, UBR7, GABRA5, KMT2C, SRSF12, FRMPD4, PCDHGA2, MYO10, ABCC1, TMEM132E, SUZ12, COL6A2, WDR13, KCNH8, SLC9A3, TRIML2, MAGED2, COL27A1, RBL1, PDE6A, SHANK1, VPS35L, HOXC10, SETX, TRRAP, MICAL2, BARX2, DNMT3A, SLF1, CLCN1, FAAH2, ITGB4, TNFSF9, MCM4, OTOGL, OR52B2, ACAP1, UMODL1, CHRDL1, DLX5, UBL4A, SULT1E1, SKI, ADAMTSL1, OR10G9, IRF2BP1, PKDREJ, PCSK2, TPCN2, RERE, GSTA1, NLRP2, PRIMA1, FSIP2, ZCCHC13, KCNV1, MUC17, ZAN, LRRK1, ALS2CL, AXL, KIF4B, GRM4, ZNF551, LRP4, PCDHA11, MCRIP2, SLC7A10, LRIF1, STK26

Column: cd-21-0291_supplementary_table_1_suppst1.xlsx-GBM074-1-HGNC_ID
Caption: Click here for additional data file
Genes (91): PCDHGA2, FLG, BARX2, ZNF473, OR10G9, SRSF12, UMODL1, KCNV1, PCSK2, IRF2BP1, SETX, PCDHA11, MUC17, MCRIP2, WDR13, AXL, GRM4, CHRDL1, SLC7A10, OTOGL, ALS2CL, STAG2, HERC4, LRP4, ANKAR, UBL4A, ABCB4, GSTA1, PKDREJ, NPAS3, CLCN1, GABRA5, ZCCHC13, HOXC10, CCSER1, SLF1, TMEM132E, ZAN, TRRAP, RFX4, KRT12, NLRP5, SKI, STK26, TRIML2, MAGED2, FSIP2, KMT2C, VWA5A, OR52B2, RERE, MCPH1, ADAMTSL1, PRIMA1, LRRK1, TRIM71, DLX5, SLC9A3, LRIF1, GRK2, FCSK, SULT1E1, CRISP2, ABCC1, KIF4B, KCNH8, ZNF551, PWWP3A, COL6A2, RBL1, COL27A1, FAAH2, TPCN2, ITGB4, UBR7, CD1A, FRMPD4, FAM47A, TNFSF9, SHANK1, MICAL2, PDE6A, PTEN, NLRP2, MCM4, ACAP1, LILRA6, MYO10, SUZ12, DNMT3A, VPS35L

Column: cd-21-0291_supplementary_table_1_suppst1.xlsx-GBM074-2-SYMBOL; cd-21-0291_supplementary_table_1_suppst1.xlsx-GBM074-2-HGNC_ID
Caption: Click here for additional data file
Genes (87): HERC4, THOC2, ZAN, MCPH1, DOCK3, FLG, IRF2BP1, STAG2, OR52B2, KIF4B, TPCN2, CHRDL1, STK26, MUC17, LILRA6, TMEM132E, ANKAR, SETX, COL27A1, SUZ12, OTOGL, CCSER1, GABRA5, SHANK1, NLRP2, KCNH8, PPP6C, FCSK, CRTAC1, UBR7, WDR13, ALS2CL, LRRK1, OR10G9, PKDREJ, FAM47A, BARX2, DNMT3A, SULT1E1, DHX16, TRRAP, UMODL1, CLCN1, MICAL2, ABCC1, ACAP1, COL6A2, KBTBD11, KRT12, NPAS3, FSIP2, NLRP5, TRIML2, RBL1, FRMPD4, SRSF12, ADAMTSL1, SLC9A3, UBL4A, ABCA13, PCDHA11, MCRIP2, CD1A, SLC7A10, GSTA1, TNFSF9, PCSK2, ZCCHC13, GRM4, ABCB4, CRISP2, PCDHGA2, VWA5A, ZNF473, NOS1, MAGED2, PRIMA1, ITGB4, ZNF551, HOXC10, SKI, SLIT3, SLF1, MCM4, MYO10, RFX4, GRK2

Column: cd-21-0291_supplementary_table_1_suppst1.xlsx-GBM074-3-SYMBOL; cd-21-0291_supplementary_table_1_suppst1.xlsx-GBM074-3-HGNC_ID
Caption: Click here for additional data file
Genes (88): ZCCHC13, RFX4, VWA5A, KIF4B, GSTA1, IRF2BP1, ERG, SULT1E1, SCN1A, UBR7, MICAL2, TBL3, ZNF777, ANKAR, FLG, KRT12, MCM4, UMODL1, NPAS3, HERC4, GRM4, SUZ12, ADGRA2, LILRA6, DNMT3A, GABRA5, MCRIP2, MUC17, CLCN1, ABCC1, NLRP5, ZNF551, ABCB4, NOTCH3, SERPINE1, MCPH1, WDR13, BARX2, NLRP2, SEMA4D, ZNF473, SETX, MMP12, COL27A1, STK26, MAGED2, PKDREJ, SLC7A10, CHRDL1, FRMPD4, ACAP1, PCDHA11, FCSK, ZAN, SLF1, STAG2, RBL1, KCNH8, ADAMTSL1, SHANK1, ITGB4, CD1A, COL6A2, OR10G9, PCDHGA2, OTOGL, GRK2, TNFSF9, CCSER1, CRISP2, SLC9A3, PCSK2, HOXC10, SRSF12, TPCN2, SKI, FSIP2, FAM47A, UBL4A, NLRP6, PRIMA1, LRRK1, TMEM132E, TRIML2, TRRAP, MYO10, OR52B2, ALS2CL

Column: cd-21-0291_supplementary_table_1_suppst1.xlsx-GBM079-1-SYMBOL; cd-21-0291_supplementary_table_1_suppst1.xlsx-GBM079-1-HGNC_ID
Caption: Click here for additional data file
Genes (60): ZSCAN10, DMD, NMRK2, FLT4, SHANK3, ARHGAP5, STAT4, ADGB, CYP2A7, RPGRIP1L, TERT, TLR2, CIAPIN1, CACNA2D4, RNF212B, CEP85L, MRPL33, PPFIA3, FCGBP, CUL1, FBXO25, ZNF257, HLA-DPA1, FYB1, BOLA1, PPP3CA, CACNA1I, DNAH3, PLXND1, CAPN8, SNAP91, TMPRSS11B, CDH3, OR9K2, METTL18, TP53, CFAP74, LPP, SMC2, FRMPD4, SSTR4, HERC1, NOTUM, AMPD3, KLHL14, SYCN, NPAS4, DDO, RNF20, CAPZA3, STK17B, MIIP, WDR1, RASA2, NOL9, SLC10A4, ZFHX3, STX3, TCERG1, CRLF1

Column: cd-21-0291_supplementary_table_1_suppst1.xlsx-GBM079-2-SYMBOL; cd-21-0291_supplementary_table_1_suppst1.xlsx-GBM079-2-HGNC_ID
Caption: Click here for additional data file
Genes (58): FYB1, CACNA1I, METTL18, CYP2A7, WDR1, TLR2, CDH3, MRPL33, STK17B, NPAS4, ADGB, HLA-DPA1, NMRK2, CIAPIN1, FLT4, TERT, CAPN8, LPP, KCNK17, CSAD, OR9K2, KLHL14, ZSCAN10, BOLA1, ARHGAP5, RASA2, FCGBP, TCERG1, PPFIA3, RPGRIP1L, CUL1, TP53, STX3, CEP85L, GRINA, ZNF257, CACNA2D4, STAT4, CFAP74, PLXND1, AMPD3, RNF20, RNF212B, FBXO25, NOTUM, SHANK3, CAPZA3, TMPRSS11B, SLC10A4, DDO, SNAP91, SSTR4, DNAH3, NOL9, ZFHX3, SMC2, MIIP, SYCN
